Paper: PMC7343960
Gene lists read by software from the paper's tables and supplementary files (Rummagene). Names were converted to human gene symbols, whatever the organism studied; row order is not kept.

Column: Table_3.XLSX-Sorted-Gene_id
Caption: checked for expression in porcine jejunum tissue, jejunum and ileum organoids, and IPEC-J2 cells (**Supplementary File S3**)  Click here for additional data file
Genes (210): NEUROD1, MS4A10, NHERF4, NAALADL1, CLDN15, ADGRG7, PCK2, CCL11, SLC2A7, IHH, CDHR2, SLC6A4, ADTRP, SH2D7, FLT3, SEC16B, GUCA2A, KCNK5, B3GALT5, ABCG5, FABP2, SLC67A1, ABCG8, HEPACAM2, PLEKHG6, CLRN3, MGA, MEP1A, SLC15A1, CDH17, SLC6A19, PTGDR2, TM4SF20, AQP10, TMEM92, SOAT2, GLOD5, ALDOB, UNC5CL, REG4, GIP, GUCA2B, PRELID2, HAPLN4, ECH1, TMIGD1, SLC51A, ANKS4B, PLB1, GPA33, TMC5, DEGS2, PDZK1, NR1H4, NLRP6, ENTPD8, SLC1A1, DHRS11, MYO1A, ABCG2, NTS, SLC23A1, GCG, C17orf78, ANO9, LRRC31, ADAMDEC1, GDA, MYRFL, VIL1, FOXA3, ENPP7, CCR9, CREB3L3, AQP11, SLC13A2, OTC, TMEM150B, TMEM238, C11orf86, DQX1, REEP6, SLC2A5, NAGS, SDCBP2, MISP, SULT1B1, APOB, TM4SF5, SLC9A3, A1CF, GAL3ST1, AMN, MUC13, SLC10A2, MARVELD3, CDX1, MGAM2, EPS8L3, APOA1, C8G, FLVCR1, SLC5A4, TJP3, ANXA13, DGAT1, ISX, HNF4G, EPCAM, CALML4, TMEM253, KHK, NOS2, GPR35, OLFM4, HTR1D, ACE2, SLC5A11, NEU4, SFRP5, SMPD3, CBLC, SLC28A1, B3GNT8, DDC, BNIP5, NEUROG3, BCL2L15, PTPRH, CHN2, VNN1, LRRC19, CDX2, USH1C, TM4SF4, PLA2G12B, SLC34A3, TREH, TMEM236, HNF1A, EFNA2, SLC35G1, ERICH4, NKX2-3, TMEM132E, SLC6A20, APOA4, CHP2, CYP2S1, BCO1, TUBAL3, GATA5, DNASE1, SPINK4, RNF186, CPS1, CYP1A1, CDHR5, SLC5A1, KRT20, SOWAHA, MYO7B, TM7SF2, PYY, HNF4A, ANPEP, SLC7A9, ACE, KCNJ13, LRRC75A, LGALS2, NPC1L1, SMLR1, CAPN13, PRKG2, LRRC66, MEP1B, NR1I2, DAB1, GOLT1A, TMEM45B, SACK1E, SDR16C5, MALRD1, TPGS1, FABP1, IL22RA1, ABCC2, ATOH1, RBP2, HHLA2, ERN2, SLC51B, BAIAP2L2, UCN3, FAM3B, MTTP, EDN2, HTR4, AOC1, SI, SLC39A4, SLC28A2, GCNT3, VIP, ITPKA, PLS1, APOBEC1, CLCA1, ENPEP
